Paper: PMC9547263
Source: Rummagene, which extracts columns of genes from supplementary tables. Genes are given as human symbols even where the study used another organism, and not in the table's order.

Column: JCTH-10-0925-s005.docx-0-Gene
Caption: patients (p<0.01) in the TCGA training set as the candidate genes for signature construction (**Supplementary Table 5**)  Evaluation of the predictive accuracy and net benefit of IGSHCC-based nomogram for 3-year OS.(A and B) Calibration plots for the IGSHCC-based nomogram used to evaluate the consistency of predicted and actual 3-year OS durations in the entire TCGA dataset and LCI validation data set. The 45-degree line represents ideal performance of the nomogram. (C and D) DCA of the nomogram (red line) and IGSHCC (blue line) in the TCGA and LCI validation dataset. The black line at the bottom and gray line represents the assumptions that none and all HCC patients survived at 3 years, respectively. The x-axis represents the threshold probability of death, and the y-axis represents the corresponding net benefit of the model.JCTH-D-21-00283-s005.docx  Click here for additional data file
Genes (39): PLXNA1, IL18RAP, GDF10, PSMD2, KLRK1, PLAUR, PSMD1, STC2, FYN, NRAS, IL20RA, IAPP, GMFB, VIPR1, CKLF, NR0B1, SEMA6A, IGF1R, NR6A1, PRKCQ, PSMD14, CD40LG, INSL5, IL26, CREB1, RORC, RETN, SPP1, FLT3, RLN2, RORA, CDK4, NR1I2, TSHR, CTSG, INS, GPR17, BCL10, CAMP

Column: JCTH-10-0925-s005.docx-1-SLC10A2
Genes (38): HDGF, IL33, LECT2, ITK, KLRD1, BRD8, PTGDR, TAC1, PIK3R1, CAT, IL12B, AR, AVPR2, EPO, PSME3, IL7R, KIR3DL2, XCR1, CCR7, KLRC4, CLCF1, TNF, ESR1, GRB2, NR2E3, GAL, IL21, CCR8, CSF2, GLP1R, ENG, TNFRSF21, BMP6, C5, ULBP2, IL5RA, CXCL5, GHR

Column: JCTH-10-0925-s004.docx-0-Supplementary_Table_4_Primer_sequences_for_the_22_immune-related_genes_in_IGSHCC_used_in_the_PCR_array
Caption: Hercules, CA, USA. The PCR primers for the 22 immune-related genes are listed in **Supplementary Table 4**  Kaplan-Meier analyses of OS in the HCC patients in subgroups with different molecular and clinical characteristics.Patients in the entire TCGA dataset were stratified into subgroups including (A and B) TP53 genotype, (C and D) CTNNB1 genotype, (E and F) AFP level, (G and H) age, (I and J) tumor grade, and (K and L) TNM stage. The survival difference between the low- and high-IGSHCC patients in these subgroups was analyzed using the log-rank test.JCTH-D-21-00283-s004.docx  Click here for additional data file
Genes (17): ULBP2, NR0B1, PSMD14, STC2, PLAUR, HDGF, CCR8, VIPR1, CXCL5, CCR7, TNF, CAMP, GLP1R, GAL, GMFB, IL20RA, RETN

Column: JCTH-10-0925-s004.docx-1-Unnamed_0
Genes (5): EPO, BRD8, C5, BMP6, GHR

Column: JCTH-10-0925-s002.docx-0-Supplementary_Table_2_Details_of_the_22_immune-related_genes_in_IGSHCC
Caption: information about and corresponding weight coefficients for 22 identified immune-related genes are listed in **Supplementary Table 2**  Distribution of IGSHCC scores in HCC patients.(A) TCGA training data set, (B) TCGA validation set, (C) entire TCGA data set, and (D) LCI validation data set. In each figure, the top panel represents the low- and high-IGSHCC groups defined based on the cutoff value for TCGA training data set, the middle panel represents the survival statuses and durations in the HCC patients in the low- and high-IGSHCC groups, and the bottom panel is a heatmap of the expression of the 22 immune-related genes in IGSHCC in each tumor  Click here for additional data file
Genes (18): PLAUR, C5, GHR, GMFB, CAMP, BMP6, CCR8, GLP1R, EPO, NR0B1, IL20RA, CXCL5, HDGF, CCR7, GAL, PSMD14, RETN, BRD8
